Source: Rummagene, which extracts columns of genes from supplementary tables. Genes are given as human symbols even where the study used another organism, and not in the table's order.

Genes (15): PSMD1, RPS13, RPS15, RPS16, RPS17, RPS18, RPS19, RPS20, RPS21, RPS23, RPS24, RPS25, RPS26, RPS27, RPS5
Column: materials-18-04931.nxml-Table_2-Sample_Name

Paper: PMC12610380
